Paper: PMC12691914
Source: Rummagene, which extracts columns of genes from supplementary tables. Genes are given as human symbols even where the study used another organism, and not in the table's order.

Column: ijms-26-11396.nxml-Table_1-Gene
Genes (12): BAX BCL2 CASP3 HMOX1 KDR MMP2 MMP9 NOS3 NQO1 SESN2 VEGFA VEGFC
